Source: Rummagene, which extracts columns of genes from supplementary tables. Genes are given as human symbols even where the study used another organism, and not in the table's order.

Genes (163): ICAM2, IL32, APLNR, ZEB1, PRKAR1B, ACTB, LY96, IFI16, ZBTB20, ICAM1, CDH5, IFI6, ITGA1, NECTIN2, MEF2C, BST2, IFNGR1, ANGPT2, NRP1, TGFBR2, PLCB1, ITGA5, ISG15, CTSH, HMGB1, CD63, HLA-DRB5, BCL6B, TNFRSF4, HLA-F, HLA-DQA1, MCAM, PLAT, LRRC32, HLA-DQB1, IL33, RASA4, TLR4, GBP1, CCL14, EDN1, HLA-DPB1, SOCS2, TMEM140, DAB2, RUNX1T1, PPARG, THBD, GIMAP4, MBNL1, HSPB1, EFNA1, LEPR, ZBTB16, PML, MAPK3, IFITM2, HLA-E, SERPINH1, CD74, AKT3, UBC, ID2, ENTPD1, B2M, VSIR, CASP10, VCAM1, KDR, GBP2, ETS2, CSF2RB, PALMD, HLA-C, ABCB1, ROBO4, HLA-DPA1, FZD4, FYN, CFI, IL6ST, HHEX, CLU, CLEC14A, HLA-DQA2, KLF4, IFNAR2, ELMO1, GATA2, HLA-DOA, CCND3, PECAM1, SELP, LEF1, PLCG2, ATOX1, IL34, DOCK9, SOX17, C7, ITGA9, CD59, CCL23, SOCS3, TPM4, NOS3, PLA2G4C, ID1, PLA1A, LIFR, HLA-DMB, GBP4, HLA-B, CD79B, TUBB, MYCT1, TAP2, NFKBIA, ITGB4, SPP1, FLNA, LDHA, GIMAP6, SHC1, TNFSF10, ITGA6, ENG, CXCL12, SIGIRR, PSMB8, CSF1, TIE1, TSPAN7, CD40, HLA-DRA, IL15, TXNIP, TNFRSF1B, PSMB9, TNFRSF1A, ERG, RHOA, MFNG, ETS1, HLA-A, CDC25B, FLT1, ATP11C, MMRN2, IL1R1, FCGRT, CD200, IFI27, NFKB2, IL3RA, SERPING1, IFIT1, RAC1, IFITM1, CD34, MAPK11, HLA-DMA, CD99
Column: jci-134-173676-s023.xlsx-Endothelial_cell-A2M

Genes (33): PGF, ZEB2, NUPR1, ACTB, NTRK2, COL1A2, MCAM, TPM1, MFGE8, ITGA8, MAP3K20, COXFA4L2, IFITM2, NOTCH3, NDUFB8, UQCR11, AXL, PDGFRB, GBP2, AKAP1, B2M, FLNA, COL1A1, MEF2C, NDUFA13, SERPING1, SKP1, COX6A1, ITGB1, ACTA2, ZBTB16, RASGRP2, APOE
Column: jci-134-173676-s023.xlsx-Pericyte-A2M

Genes (57): TGFB1, LAIR1, CPA3, CTSW, IFITM2, PTPRC, UBB, CD44, SAMSN1, LAT, MS4A2, SOCS1, TNFRSF4, ANXA1, OAZ1, ADGRE5, RAC2, CKLF, FCER1G, KIT, APOE, AREG, CD63, LCP1, GATA2, CD53, CD48, SELENOK, CD84, PRKCB, FBP1, MLPH, CD68, CD69, CD99, C3AR1, ISG15, CSF2RB, PLAT, PYCARD, KRT1, NCF4, HAVCR2, FCER1A, CD33, GPSM3, STMN1, ZEB2, DUSP10, HLA-E, IL33R, ICAM3, B2M, BTK, HPGD, BST2, CD37
Column: jci-134-173676-s023.xlsx-Mast_cell-ACTB

Genes (17): SOS1, NFATC2, ITK, SYK, NFATC1, TXK, FCER1G, PPP3CA, LYN, PPP3R1, LAT, PPP3CB, NFATC3, BTK, GRB2, PLCG2, SHC1
Column: jci-134-173676-s024.xlsx-1-FceRI_mediated_Ca2_mobilisation

Genes (39): CYBB, NCOR1, PSMB2, ERO1A, COX5B, ATOX1, TXN2, SKP2, PSMB8, PRKCD, SOD1, CREBBP, PSMB7, PSMB9, RBX1, SOD2, GPX1, TBL1XR1, COX6A1, NCF4, PSMC4, UBB, STAT3, NFE2L2, UBC, PSMD7, TXNIP, SIN3A, BLVRA, RPS27A, PRDX5, KEAP1, SKP1, PSMB5, COX4I1, COX6B1, CUL1, HDAC3, PSMB10
Column: jci-134-173676-s024.xlsx-1-Cellular_response_to_chemical_stress

Genes (28): UBB, PSMB10, PSMB5, PSMB2, PSMB7, TAB1, CHUK, TRAF6, RPS27A, IKBKG, MAP3K7, PSMD7, CARD11, RASGRP2, SKP1, NFKBIA, LYN, RELA, UBC, PSMC4, BCL10, FCER1G, PSMB9, NFKB1, RASGRP1, CUL1, PSMB8, IKBKB
Column: jci-134-173676-s024.xlsx-1-FceRI_mediated_Nf-kB_activation

Genes (19): VHL, UBC, PSMB10, PSMB9, PSMD7, ARNT, EP300, ELOB, PSMB7, PSMC4, HIF1A, PSMB5, VEGFA, RPS27A, RBX1, UBB, PSMB8, PSMB2, CREBBP
Column: jci-134-173676-s024.xlsx-1-Cellular_response_to_hyopxia

Genes (98): ALDOC, FPR1, CTSG, MAPK1, LAMP1, CYBB, FCER1G, ATG7, IGF2R, STING1, ADGRE5, CTSH, ITGAL, CD55, ITGAX, JUP, CEACAM6, CD53, PTPRC, PSMD7, S100A8, TICAM2, MAPK14, CD14, PSEN1, HSPA1A, ROCK1, PYCARD, NFAM1, RHOA, S100A7, CFD, CD68, LCN2, CD58, CMTM6, ELANE, LTF, S100A9, CD59, CR1, CHIT1, HLA-C, B2M, MPO, MMP9, TNFRSF1B, PECAM1, CD44, LGALS3, CTSS, PGM2, SERPINA1, HLA-B, SLC11A1, MIF, PSMB7, C3AR1, SELL, GPI, CFP, CXCL1, CD36, IDH1, RAB7A, BST2, HLA-A, LAIR1, CD300A, NFKB1, TOLLIP, TUBB, STK11IP, CD47, RAC1, PKM, PRKCD, LYZ, CD63, HSPA6, DSP, C3, CD33, NRAS, ALDOA, PLAU, C5AR1, KRT1, FCN1, PLD1, SIRPA, HMGB1, ITGAM, ITGB2, ITGAV, TLR2, MME, GUSB
Column: jci-134-173676-s024.xlsx-1-Neutrophil_degranulation

Genes (32): MAP2K4, MAPK11, CDKN2D, BMI1, TP53, TFDP1, MAPK14, FOS, MDM2, H3C8, MAPKAPK2, MAPK8, CDK4, MAPK1, MAP3K5, MDM4, E2F1, MAP2K6, E2F3, H3C2, H3-3A, H2AX, UBC, CDK6, UBB, MAPK3, H3C10, JUN, MAPK10, EZH2, MAPK9, RPS27A
Column: jci-134-173676-s024.xlsx-1-Oxydative_stress_induced_senescence

Genes (213): CD19, SOCS1, RELA, JAML, HLA-E, PRKCB, PPL, SYK, HLA-DMB, HERC6, TAP1, CD99, KLRG1, HLA-G, SLAMF7, UBB, CD200, NCF4, LCK, FBXW7, HLA-DQA2, SKP1, PRKACA, ICOSLG, SIGLEC1, ICAM2, LAG3, ITGB2, CD1C, RASGRP2, HLA-A, MICB, AKT1, ITGAL, PTEN, LAT, PSMB5, ICAM1, NFKBIA, KLRB1, NFKBIE, PPP2CB, LILRB1, TLR1, ICOS, MAP3K8, COL17A1, ITK, PSMB8, TIRAP, SKP2, HLA-DRA, ZBTB16, S100A8, SELL, CHUK, MICA, PAK3, CD8B, CD8A, CD3E, PTPN11, BTLA, LYN, LY96, HLA-DOB, GRB2, NRAS, S100A9, HLA-F, PIK3R2, TRAF6, CARD11, CD33, CD300A, CXADR, RICTOR, ELOB, PSMB2, ITCH, SLAMF6, NFATC3, TLR6, CD79B, HLA-DOA, HLA-DQA1, ICAM3, MAP3K14, CD36, BTK, PTPRC, NFATC1, HLA-C, CD28, HLA-DRB4, CTSH, TAP2, CD14, PSMB9, INPP5D, KBTBD8, AKT2, IKBKG, CTSL, CD22, TRIM21, CUL1, FYN, CD81, PSMB7, ITGB7, PRKACB, PIK3CD, REL, UBE2C, CD79A, MRC1, CDC20, THEM4, PIK3R1, UBA7, CD209, PPP3CB, CD40LG, NFKB1, PLCG2, RAC1, COL1A1, CTLA4, PRR5, AKT3, RIPK2, KLRD1, ITGB1, DTX3L, HLA-DPB1, VCAM1, ICAM4, TAPBP, UBC, ITGA4, PIK3CB, RPS27A, BLK, LAIR1, PVR, SH2D1A, KEAP1, CD74, HLA-DRB3, RASGRP1, LAIR2, CD247, RAB7A, CD3G, CDH1, PSMD7, NECTIN2, COLEC12, BLNK, MAP3K7, ATG7, CD34, KLRK1, PSMB10, TLR2, PPP3R1, PIK3R3, CD86, IKBKB, SOCS3, HRAS, TLR4, COL3A1, CD3D, MTOR, TRAT1, CD80, NFATC2, KRAS, B2M, PDCD1LG2, CYBB, HLA-DQB1, TRAF7, CD4, RBX1, HLA-DPA1, PSMC4, CD40, NCR1, PDCD1, PPP3CA, LILRB4, IFITM1, PPP2R1A, HMGB1, C3, RAF1, PIK3CA, HLA-B, MYD88, SOS1, TNFRSF14, ZAP70, BCL10, ITGAV, CD96, CTSS, FCGR1A, VHL, HLA-DRB5, COL1A2
Column: jci-134-173676-s024.xlsx-1-Adaptative_immune_system

Genes (62): EPCAM, FCER1G, PIK3CB, TGFB1, ITGA3, SELPLG, CD244, CD58, CEACAM6, PIK3CA, THBD, CD47, ITGA5, ITGAX, CD74, JAM3, IGLL1, PIK3R1, FN1, FYN, GRB2, COL1A2, SELP, TNFRSF10A, SELL, CD44, ITGAL, LCK, SLC7A5, ITGB1, TNFRSF10B, ITGAM, ITGB2, GRB7, SELE, ITGA4, TSPAN7, LYN, CXADR, ITGA6, CD2, CD99, MERTK, MIF, SOS1, SPN, ITGB3, COL1A1, KRAS, PIK3R2, SIRPA, PTPN11, SLC16A1, SHC1, PECAM1, CD84, CD48, HRAS, INPP5D, JAML, ITGAV, NRAS
Column: jci-134-173676-s024.xlsx-1-Cell_surface_interactions_at_the_vascular_wall

Genes (300): ISG15, ELANE, CD47, KRT1, PLAU, RIGI, CD53, IRF3, UBC, B2M, PYCARD, TLR10, ATG5, ITCH, ATF1, ATOX1, ALDOC, PPP3R1, PPP2R1A, CD58, SAA1, CASP9, CLEC4A, HSPA1A, PRKCD, DUSP6, WIPF1, ATG12, CASP8, TICAM1, ROCK1, TICAM2, TRAF2, IRAK2, TBK1, PLCG2, TLR2, TLR3, RHOA, TNFAIP3, DUSP4, IKBKG, LAIR1, CD55, CD36, SHC1, CTNNB1, IRAK1, C4BPA, C3, CEACAM6, SOS1, CXCL1, MAPK1, PRKDC, PLA2G6, ABL1, PSMB7, MPO, HLA-B, NCF4, MIF, NOD1, NFAM1, MME, PSEN1, TRAF3, HCK, RAC1, MAP2K4, PPP3CA, RELB, UBB, ICAM3, C1S, MUC1, ITK, CTSL, CFD, JUN, TIRAP, PKM, NFATC2, LYN, MAP3K14, FYN, MAP2K1, CR1, MAP3K1, CD63, RELA, PIK3R1, CLU, RPS27A, HLA-A, ATG7, MAPK3, CTSS, S100A7, C1QA, CD68, PLD1, LTF, EP300, BST2, CGAS, CFP, FCN1, CASP1, NRAS, MEFV, RPS6KA5, PSMB10, C3AR1, TLR8, STAT6, TLR7, RAB7A, HMGB1, HSP90B1, SERPINA1, MYD88, CD180, C5AR1, LCN2, ALDOA, LCK, MAPK12, UBA7, PTPRC, ELMO1, ATF2, SLC11A1, CD209, KRAS, FADD, PIK3CB, PGM2, TANK, NOS2, FOS, NOS3, C2, PSMB9, MRE11, CD81, HLA-C, CLEC4E, FCER1G, FPR1, LAMP1, PSMC4, PLA2G2A, CREB1, PRKACB, NFATC1, C4B, GRB2, TLR9, CYFIP2, MAPK10, PSMB5, C1QB, MAP3K8, CD4, IDH1, HLA-E, NFKB1, RASGRP1, KLRK1, LYZ, ITGB2, MAVS, S100B, BCL10, MAP2K6, MAPK11, TUBB, PAK3, C1R, GUSB, HSPA6, CCR2, RAC2, BCL2, RIPK2, PSMB2, ITGAV, ITGAM, LY96, DSP, SIGIRR, CD59, CREBBP, CD300A, TLR4, ITGAX, STK11IP, PSMD7, CR2, TXK, CUL1, IRAK4, TLR5, S100A8, JUP, PPP3CB, RIPK1, SOCS1, IKBKB, BIRC3, PECAM1, MAPK8, S100A9, MAPK14, PTPN11, ACTB, CFI, ECSIT, RASGRP2, CMTM6, ELK1, DEFB1, KLRD1, MAPK9, ITGAL, SYK, NOD2, IFIH1, ADGRE5, TXNIP, PRKACA, TLR1, CASP10, MUC4, NLRC5, POLR2H, CD247, GNLY, CTSG, CD44, TAB1, GZMM, ICAM2, TLR6, LAT, RAF1, GPI, APP, IKBKE, NFKBIA, CYLD, IRF7, CD19, C6, SERPING1, CTSH, HRAS, CD3G, PIK3R2, CFB, STING1, PIK3CA, IFNA1, CARD11, FCGR1A, TRIM21, PPP2CB, PSMB8, NF2, IGF2R, C7, LY86, RIPK3, CD33, SKP1, TNFRSF1B, SELL, MAP3K7, LGALS3, CLEC7A, TRAF6, CD46, BTK, TOLLIP, MAPKAPK2, IFI16, NFKB2, CHIT1, DTX4, BCL2L1, CCR6, SIRPA, PRKCE, CHUK, IRAK3, CYBB, CD14, NFATC3, MMP9
Column: jci-134-173676-s024.xlsx-1-Innate_immune_system

Genes (44): SHC2, CYBB, ITGAV, PRKCA, PAK3, PIK3CA, PRR5, NCF4, AKT1, PRKCD, PRKACA, MAPK12, MAPK11, PRKCB, ROCK1, PIK3CB, HRAS, NRAS, RICTOR, AKT3, JUP, MTOR, PIK3R2, MAPKAPK2, THEM4, HSPB1, AXL, RAC1, RHOA, VEGFA, ELMO1, PRKACB, ITGB3, KDR, ACTB, FYN, KRAS, CDH5, CYFIP2, PIK3R1, CTNNB1, MAPK14, AKT2, NOS3
Column: jci-134-173676-s024.xlsx-1-VEGFA-VEGFR2_pathway

Genes (48): PIK3R2, RICTOR, AKT1, RHOA, PIK3CA, AKT2, MTOR, PIK3R1, NOS3, CYFIP2, ITGB3, HRAS, SHC2, PRKACB, PRR5, PRKACA, PRKCD, FLT1, HSPB1, MAPKAPK2, NRAS, KRAS, CTNNB1, NRP1, FYN, ELMO1, JUP, KDR, CDH5, MAPK11, AKT3, PAK3, PRKCA, AXL, ROCK1, ITGAV, MAPK14, NCF4, VEGFA, PRKCB, THEM4, CYBB, RAC1, PGF, MAPK12, VEGFB, PIK3CB, ACTB
Column: jci-134-173676-s024.xlsx-1-Signaling_by_vegf

Genes (29): GRB2, PIK3CB, STAT5B, PDGFD, PDGFC, PLAT, COL5A2, COL3A1, PIK3R2, HRAS, THBS1, PDGFA, PDGFB, PDGFRA, STAT1, PIK3R1, KRAS, SOS1, PTPN11, STAT3, SPP1, PDGFRB, GRB7, STAT6, NRAS, PIK3CA, COL6A3, COL5A1, COL4A5
Column: jci-134-173676-s024.xlsx-1-Signalling_by_PDGF

Genes (23): CDH5, ITGB4, NECTIN1, KRT5, LAMC2, CDH3, COL17A1, DST, CDH11, PVR, LAMA3, FLNA, CTNNB1, KRT14, ITGA6, ACTB, AFDN, JUP, CDH1, LAMB3, ITGB1, NECTIN2, FLNC
Column: jci-134-173676-s024.xlsx-1-Cell_junction_organisation

Genes (44): CD44, ITGB2, COL5A2, ITGAE, KDR, ICAM2, COL1A1, ITGB1, PECAM1, ITGAM, ITGA5, ITGA4, COL4A6, THBS1, ITGA8, TNC, CD47, ITGA7, SPP1, ITGB3, ITGB7, COL1A2, COL6A3, FN1, ITGAL, COL4A5, ITGA2, ITGA3, COL3A1, COL5A1, ITGB6, ICAM3, JAM3, ITGB8, ITGAX, ICAM1, ITGAV, ITGA6, COMP, ICAM4, CDH1, ITGA9, ITGA1, VCAM1
Column: jci-134-173676-s024.xlsx-1-Integrin_cell_surface_interaction

Genes (80): LAMA3, COL1A2, ICAM4, BMP4, MMP9, ITGA4, DST, PECAM1, ITGB7, ITGB2, ITGA6, ITGAX, KDR, VCAM1, ITGAL, ITGA1, VCAN, TGFB3, ITGA8, CD44, P4HA2, CTSL, CASP3, TNN, COL27A1, ITGA9, CDH1, ITGA7, COL4A6, ITGB1, LAMC2, PSEN1, PLOD2, COL5A2, CD47, COL3A1, COL6A3, CTSG, LAMB3, COMP, PRKCA, FN1, TNC, P4HA1, APP, TGFB1, ICAM3, CEACAM6, COL5A1, BMP2, ELANE, SPP1, TNR, PDGFB, PDGFA, ITGB6, SERPINH1, BMP7, ICAM1, LAMA5, ITGA3, ITGB3, ADAM12, ITGAE, A2M, ICAM2, CTSS, COL4A5, LTBP1, JAM3, THBS1, ITGAV, CAPN2, ITGAM, ITGB8, ITGB4, ITGA2, COL1A1, COL17A1, ITGA5
Column: jci-134-173676-s024.xlsx-1-Extracellular_matrix_organisation

Genes (23): LAMC2, COL27A1, MMP9, SERPINH1, COL5A1, LAMB3, COL17A1, ITGA6, COL1A2, ITGB4, COL5A2, DST, CTSS, COL1A1, COL6A3, COL4A6, P4HA2, PLOD2, CTSL, COL4A5, P4HA1, LAMA3, COL3A1
Column: jci-134-173676-s024.xlsx-1-Collagen_formation

Genes (24): LAMA3, COL5A1, TNC, PRKCA, COL3A1, ITGA2, LAMC2, COL1A2, ITGB3, FN1, LAMA5, PDGFA, COL5A2, TGFB1, COL4A5, ITGB1, ITGAV, ITGA6, LAMB3, ITGB4, PDGFB, THBS1, COL1A1, COL4A6
Column: jci-134-173676-s024.xlsx-1-Non-integrin_membrane-ECM_interactions

Genes (28): FN1, ITGA9, APP, ITGA7, COL6A3, LAMA5, ITGAX, ITGB1, COMP, ITGA8, COL4A5, TNR, LAMA3, TNN, ITGB6, TNC, COL1A1, TGFB3, COL5A1, TGFB1, COL1A2, ITGAV, COL3A1, ITGB3, VCAN, COL5A2, ITGA2, COL4A6
Column: jci-134-173676-s024.xlsx-1-ECM_proteoglycan

Genes (146): ITGB3, TNC, FN1, PLOD2, KRAS, CDH5, PTPN11, PIK3CA, SOD1, ATOX1, GRB7, PSMB10, STAT1, GRB2, ITGA9, PIK3CB, PRDX5, ITGB7, BMP7, ITGB4, ITGAL, BLVRA, CEACAM6, VCAM1, TGFB3, VEGFA, SKP1, ITGAV, ITGA1, PSMB8, COL4A6, ITGA5, THBS1, ITGA8, SPP1, RPS27A, PLAT, ICAM4, COX6A1, COX5B, SERPINH1, STAT3, CUL1, LTBP1, ITGAM, SOD2, LAMA5, ITGAE, CASP3, BMP4, PDGFRB, KDR, COL4A5, PSMD7, ICAM1, CTSS, P4HA2, TNR, LAMB3, HDAC3, PDGFB, ITGA4, PSMB9, STAT6, COL1A1, TGFB1, NFE2L2, NRAS, ITGA7, UBB, ARNT, ITGA2, PDGFRA, PSMB5, CREBBP, CTSL, TXNIP, CAPN2, PIK3R2, BMP2, CYBB, ITGB8, APP, HRAS, ERO1A, ITGA6, PIK3R1, CD44, PRKCD, ITGA3, SOS1, COL1A2, COX6B1, RBX1, HIF1A, DST, VCAN, COL5A1, PSMC4, SIN3A, ELANE, EP300, LAMA3, PECAM1, ICAM2, GPX1, VHL, COL6A3, COMP, CTSG, LAMC2, A2M, MMP9, PSMB2, KEAP1, NCOR1, ITGB2, P4HA1, PRKCA, COL17A1, NCF4, ELOB, TBL1XR1, COL27A1, PSEN1, TNN, ITGB6, TXN2, ADAM12, SKP2, COX4I1, ITGB1, COL5A2, STAT5B, UBC, PDGFC, ITGAX, COL3A1, CDH1, FUT1, PSMB7, JAM3, CD47, PDGFA, PDGFD, ICAM3
Column: jci-134-173676-s028.xlsx-Sup_6-A

Paper: PMC10940085 (part 3 of 3)
